Source: Rummagene, which extracts columns of genes from supplementary tables. Genes are given as human symbols even where the study used another organism, and not in the table's order.

Genes (2083): TAS2R20, ITGAX, AR, DBH, NGEF, STBD1, RC3H1, SEPTIN4, PRDX4, AIRE, MAP1B, SLC22A5, CLCNKB, CFH, CXCL9, CYP27C1, UBE2T, CDK17, EMD, MTR, PNOC, CD33, FRS2, UBQLN1, ABCG2, KMT2B, PABPN1, MAP3K9, MTHFR, CCL27, APOD, TMEM67, GLT8D1, CDK5R1, GAP43, PODXL, P4HB, TNFRSF18, ETS1, APC, BLM, NAE1, HBA1, CCL17, ZNF699, IGFBP3, SELE, LPAR1, ITPR1, RAD18, CALML3, IFNA1, ALDOB, CREB1, SSTR1, MDM2, NNMT, SRSF7, SIGMAR1, SORT1, CIMAP2, FCER1A, PPM1G, TACR1, KDELR1, CD59, RELN, LBR, ABCC1, KRT7, COX6B1, DDB2, CYP24A1, ISG20, DDX11, KRT14, TP53BP1, CELF3, CCL7, CYP2D6, FLT3, PDGFRB, MT-ND1, MAOB, CHRNA7, TYR, PIP5K1C, TRMT1, HMGB1, ANXA7, RNF8, TFEB, STAT6, PSEN2, IL9, SERPINI1, HNRNPC, PARP1, H2AX, IAPP, EMSY, RIT2, BCL7B, IGFBP2, SETX, COX5A, IL17RA, RMI1, COL7A1, RBFOX1, PHF3, OPRL1, SLC30A6, GABBR1, C19orf33, EIF4G1, PRKD1, BCAR1, PDE5A, STX10, FANCI, GRIA2, TOR2A, NIN, TRNT1, HELQ, DMD, SPHK2, CD28, FGFR4, WIPF2, STK39, RAB38, PHF1, ATP5F1C, GNE, FBXO7, ATP4A, TXN2, SNRPD3, COMT, TRPV1, PMS2, MCM6, NACA, TPMT, CA2, CLASRP, MALRD1, TGFB1, TNF, COL25A1, UBE2E2, PRKCD, GTPBP10, CFD, DDIT3, SLC11A2, F8, SDK2, FOS, NCKIPSD, ADCY5, RAD51, CAPN3, GRIN2B, ABCB7, NUDT1, ASAH1, TIMM8B, GDNF, PDHX, GAK, ATP13A3, MIOX, MAPK1, PRODH, RNMT, EPGN, KRTCAP3, NAT9, PHF6, PTBP3, MAP2K1, PARP3, MOSPD2, PTPN11, BUB1, SLC29A2, CTSD, GBA1, RELA, FOXP3, CXCR3, TREX1, SPTAN1, PARP2, TPPP3, RNF19A, ANKS1B, DYM, MMUT, FANCL, CDC25A, FANCC, E2F1, RGMB, CAPN2, KLK8, IL4R, SLC1A3, CYP2J2, PMM2, ADAM10, PTGS2, COL2A1, DGKG, ZNF607, RAB40AL, CYP2R1, PTH, TSC22D2, RCAN1, VPS29, CENPE, CLEC7A, CAV3, COTL1, DGKQ, CP, CASP8, HSPB8, NRN1, GRIN2C, ARHGDIA, WASF2, SLC25A51, REL, CYSLTR1, AGRN, RBFOX3, CSMD1, BCL10, OPRM1, DCTN1, RBPJ, H2AC16, CSN3, GPNMB, MAP2, FGF1, RAB3A, STAT2, TRPM3, HIP1R, GSK3A, SIRT1, FRMD8, POU1F1, LRP2, RRBP1, ADH1B, SYNE2, BARD1, TPH1, AKR1A1, SNCB, ATXN2L, FBH1, SCG2, MMP9, AVPR2, LORICRIN, ZNF799, TFCP2, EPX, MYF6, SAMD4B, ENG, RNF11, CYP46A1, FANCA, RPA1, UBE2D2, COLEC12, CD86, TMEM106B, PRND, ATAD5, NXN, ELK3, CX3CR1, TMEFF2, H2AC8, SOD1, MAPKAPK3, VCP, SPG11, IL7, APH1B, HSD17B10, CX3CL1, IL1RN, HLA-DRB1, APBA1, SYNE1, IL25, LTA, FTO, SNRPA, PLEKHG5, ITM2B, APH1A, EIF4A1, KALRN, TRAF3, IL17D, TYMS, DNASE1L1, NOS1, ZNF341, TGFBR2, PTP4A2, CCN1, SFPQ, ZBTB16, CHEK1, ATP6V1B1, CUBN, AOPEP, IL24, BSCL2, CD79A, IL5, DCLK3, LRRK1, NTF3, MARCHF4, NEK1, LMX1B, CTNNB1, POLN, GABRG3, THPO, MT-CYB, NFATC1, CEACAM16, XRCC1, SNX5, TP53, MTOR, OR10AD1, GCH1, APAF1, GDPGP1, TMED10, SYN1, BATF2, MCM3AP, FGF8, MAPRE3, GABRB3, HSPA5, KCNJ15, LYRM7, KRT19, ATP13A2, GLRX, VSNL1, HTRA1, PTK7, STRAP, HMGA2, GATA3, FBL, LRRK2, NOTCH1, WRN, SAA1, FADS2, CALM2, TARDBP, HOMER2, PTRHD1, TNFSF4, NT5E, ENPP1, NELFCD, CCR5, TET1, SCAMP1, ADCYAP1, NPEPPS, PTGS1, HSPD1, TXK, TRPC1, CAMKK2, LDLR, MAZ, GRB2, UPF1, LARGE2, APBB2, IGF1R, KIDINS220, PGAM5, GIGYF1, CXCL12, NTRK1, EPB41L3, NT5C2, MYOCD, HYOU1, PRPF8, PACSIN3, MAP3K11, RAD52, RRAS, ATP6V0A4, GRM8, UBE2E3, GABRB1, SLC18A2, BLMH, EIF4A2, SNAP25, ERBB2, USP40, CHCHD2, USP36, UBE2L3, VPS26B, IGF1, TM2D1, GLIS1, MSH2, SMAD4, ARHGEF10, PLA2G2A, NAGPA, MAP3K20, IQCH, CDKN2B, CHI3L1, GCDH, RBM8A, TFAM, GLUL, AUTS2, GLUD1, MRE11, CDH1, SLC23A3, DEF8, ALG9, PLTP, MPDZ, ALK, POT1, RAF1, TLR9, STAG2, DOLPP1, CD80, PSPC1, CTSB, DMAP1, NQO1, LIG4, DRD4, CSF2, DPM1, PLCB4, CPA4, KITLG, PARK7, SRR, SKOR1, MPDU1, PLD3, ABCA2, LOC102724197, ATP5F1A, EPC2, VIM, CDC6, CDC42EP2, GRIA1, ENTR1, VDAC1, CALR, RETN, HMOX1, APEX1, TYMP, FPR2, TIGD3, CCNF, SPINK5, AQP1, AMBP, TGFA, SSTR2, RFWD3, ADH1A, SCARB1, DNAJB2, ADCY6, IGFBP1, RHO, POLR2L, TAC1, H2AC17, LRPAP1, CCL1, RD3, POMT1, LOXL2, COG2, TBX21, HTR2C, EDAR, TTLL3, PALM2AKAP2, CAT, DDX41, DSG1, GSTO2, NTS, HLA-DQB1, SRPK3, ARIH1, NLRP5, DAPK1, SEC61A1, PLEK, PRL, GPBAR1, HLA-DRA, IGHMBP2, CEACAM5, CYP4F22, SLC23A2, IREB2, RAPGEF3, CCL13, IL16, NCALD, TAS2R16, BRCA1, IL18, FANCF, HRH2, S100A7, PCBP2, ZNF136, FLT1, CA5A, RARA, CAPN1, FBXW9, NR1H2, CHEK2, SEPTIN9, IL31, COL6A1, IL1A, ARAF, ACO1, ATP5PF, RAD51D, HLA-B, PSEN1, CD9, PSIP1, AQP4, EID2B, TPP1, MST1R, TERT, PTGIS, ZWILCH, FN1, SEMA3A, COIL, GALNT7, SPAST, SPTB, BGLAP, TIA1, DNTT, CCN2, TSPO, CALHM1, RBSN, NGFR, PPBP, SHB, TIMP1, ERBB4, KDM5D, SLC18A3, HUS1, IL33, ACADS, TUBG1, DCLRE1B, HTR7, KCNMA1, VEGFC, SORCS3, CEBPD, GATA4, TH, NAPSA, ITGA6, FBN1, ECE1, FUS, RYR3, WDR72, CYP19A1, FTH1, LGALS7B, CALCOCO1, ADA, IDE, ARFGAP3, TLR3, CYP2C8, MTMR12, NUDT8, F5, ACE, LINGO2, ZNF433, STOM, SOD2, SERPINE2, ID1, ATP5PD, TLR4, ABCB1, AMPH, IFNA2, GHRL, MME, SSH3, BCL2L1, NRG1, SERPINA3, NRP1, HERC2, HTR1B, DPYSL5, CHIT1, APBB3, LARGE1, TNFRSF21, CALB1, UNC13A, TPM2, AAAS, SORL1, HGF, SKIC2, GCG, SEC61B, PEBP1, DOCK8, RTEL1, ZNF746, HTR6, IFNB1, EEA1, OSTM1, DSTN, KDM5C, NAGLU, TTBK1, RAB29, TF, DES, ATRX, SEC62, WDTC1, DNAJC13, CHRNA4, GALNS, POLE, GABBR2, CUL1, HCRT, TRPV3, AK1, COL9A1, PPFIBP1, HPGDS, PIN1, CLEC4E, EGR1, ZPR1, CTBP1, CSF1, ATXN3, BLVRB, ATRIP, PKD1, VAC14, CIB1, HMGN1, PRKCZ, MRI1, EPHA5, OMP, AAGAB, ABCA7, KLHL40, NFKB1, GPR33, NCSTN, SMAD6, LAMA3, ALDH1A1, NTMT1, ESR2, MUTYH, H2AC13, GAD1, CD83, IBSP, SLC5A7, REM1, CNTLN, NRGN, SLC2A5, PTEN, TCERG1, CYP2B6, IL17A, CDKN1A, EPCAM, CXCR1, PICALM, AGTR1, VIP, CCRL2, TUBA1B, ABCA1, LAS1L, ZNF844, PPP3R1, CAV1, ERBB3, IL12A, ARID5B, ADORA2A, SRSF1, SNX2, MFN2, SCGB1A1, CAMK2A, NEFM, CEBPB, LGI1, GABRG1, RPS6KA3, MEPE, TNIK, SCTR, MEFV, GIGYF2, GNPTAB, CRHR1, UIMC1, WASHC5, KIAA1191, RAB10, NTRK2, MUC1, HHEX, KLF4, BICD2, USP1, DDC, RNF168, RAMAC, C9orf72, TIAL1, SERINC3, NDUFS4, MTM1, YJU2B, ERCC4, PLCB1, PSPN, CD46, AGO2, GRIK3, GNAQ, LPL, TSLIG3C, ADH5, CSDC2, CASR, CSN1S1, EXOSC8, CCND1, GSTO1, KIAA0040, ITGB6, CALM1, CD34, EN2, MC1R, XDH, CDKN3, SEPTIN1, CASP1, TRIT1, KRT6A, TINF2, HLA-A, SRGAP2, CD36, FABP3, ATM, MSTN, MASP2, QDPR, MCM10, GDF5, OCRL, MAN1B1, RFT1, HLTF, NCOR2, PCMT1, MAPK8IP1, APLP1, CD63, RAB7A, FGFR2, ADAM19, FBXL14, PTGDR2, KRAS, LSM12, CHM, CFTR, SHBG, ENPP3, MAP4K1, DNM2, CAV2, AP4E1, DRD5, CYP3A5, TOR1A, KLK3, FAAP100, GAL, SP7, SLC25A4, RANBP17, HSPA9, NAT2, BAP1, WASL, LIPC, SLC26A2, EIF2AK2, LPA, CBX4, HRH3, CNR1, BACE1, LCN2, BACE2, LSM2, ACAN, ARFGAP1, PGM3, CYP27B1, ALG8, PNMA2, PLAU, EME2, CDCA7, ACAT1, POMC, HSPG2, SLC2A14, CXADR, GAD2, TBC1D5, KHSRP, EPHA7, HNRNPL, KLK7, LRP1, H2AC18, TRAF6, MLH1, CYP26A1, ALS2, U2AF1, CTSC, ACHE, PLA2G4A, OXA1L, CDH23, DNAH8, SRSF6, HLA-DRB5, DUSP19, NECTIN2, LYN, TK2, SNX6, ATXN2, SCT, OLR1, ACTN4, ENO1, NHEJ1, CST2, SRSF3, MARK1, MOG, PRDM10, NPY4R, CHGB, GNAS, ZNF44, PRTN3, ABL1, IL33R, VAMP2, STAT1, ARHGAP39, IL6ST, DNMBP, APPL1, FGFR3, XRCC2, CA4, HSPA8, XRCC5, MTMR6, MSR1, RAD51AP1, AOC3, CD44, DKK1, SLC6A4, ITGAM, ANO5, COL4A2, SPATA33, CATSPERG, DNAJC6, THBD, VRK1, DDX20, NEFL, GRM2, BPTF, RMI2, PHF13, MIF, CXCL8, MAPK8, HDAC9, COL6A2, GRIA3, WDR48, IRF3, CHRNB4, AMPD3, KBTBD13, LMNA, SRSF9, KIF3A, LYL1, POFUT2, FAAP20, NPC1, WASHC4, NACC1, ADIPOQ, CHGA, PZP, NUCLEOLIN, TBK1, TOPBP1, RFX2, GATA2, ALPP, NIBAN2, KDR, RBMS1, CHRM2, PARP10, CFAP54, VPS51, RECQL5, ECE2, SV2A, CASP3, SRGAP3, SCG5, EXO1, FANCD2OS, F2RL1, LYVE1, FASLG, CCK, OFD1, CHMP2B, DCLRE1A, IL6R, TLR6, EEF1A1, ALOX5, GGTLC3, SEPHS2, MMP3, RAB39B, NEK2, CCDC78, ALDH18A1, ERN1, GNA11, CAST, CRP, IRF2BPL, CETP, CHRNB3, AGPS, IFNG, PVALB, APLP2, MPO, SLC2A8, NRXN3, ASPA, APOE, SNCAIP, MTMR2, CARS1, PINK1, ALDH9A1, SLC17A5, FANCE, MOGS, ADAM12, PPARD, PCNX3, CLU, RHOA, MICU1, RPS27A, MINK1, DLG4, SLC34A3, DST, DCLRE1C, ACACB, SUMO2, RMP64, WASHC1, PKHD1, OGT, CENPS, PIK3CA, CDX2, COX4I1, COX6C, TRA2B, CCL18, CEACAM6, AZIN2, DUSP1, FLG, SLC2A3, STARD13, RET, SELP, GSK3B, ALG14, IL17RB, SNX27, PDCL, JCAD, FAU, ASCC1, MBOAT2, MT-ND3, SLC35C1, A2M, ERCC1, SYNJ1, ANXA2, TNFRSF1A, CSTA, ANKK1, SYNCRIP, DPYSL2, NR4A2, AQP3, ITGB1, MTMR1, CNTNAP2, SUPT5H, VDR, CYTH1, DLL3, BCL2, INS, DYRK1A, ATR, CSNK1D, VPS13C, KRT20, CAPN14, G6PD, HEXA, ODAD3, CCL26, SMPD1, PEMT, ONECUT1, NCAPD2, TTR, DLD, CCL11, EHBP1L1, CCL24, MAN2B1, BLID, SLC6A3, AKT1, ACTA1, CSF1R, FCGR1A, TRIP4, NGF, OR4D10, UBB, SNRPD1, HRAS, UBE2N, GH1, HNRNPA2B1, PHEX, FTCD, NFIC, TTLL8, ADPRH, HSP90AA1, DHFR, SSH1, SELENOS, ATG7, TMEM43, OPRD1, TGM2, PAICS, CCR4, CLCN7, CYP17A1, SSTR3, POLA2, GABRA1, PTBP1, STX1B, SYVN1, SLC39A1, TNFRSF8, CTSE, FHL1, ATF2, STRC, PLA2G3, GEMIN8, INSR, LAMB3, MUS81, MSH6, RNASE2, MPI, TAPBPL, SMG6, SPTLC1, MARK4, U2AF2, FOXP2, EDARADD, LRP5, IL13, MTMR8, WAS, ERCC6L, SPR, FANCG, YWHAQ, EIF2AK3, MS4A6A, KDSR, AIF1, HCRTR1, SLC23A1, SIGLEC8, FGF2, MTMR3, MAP3K5, IL17F, CHAT, MAPK10, CLSPN, DCK, CDK10, SLC6A2, MDC1, CARM1, CCL2, IGFBP4, HCRTR2, CPNE1, KIT, USP24, SLC4A1, PPP3CA, CDCA5, IGF2R, PTPN22, MPZ, ZFP36, IL2RA, HEY1, GTF2H2, PENK, CD4, RAD50, PRKCB, SOST, S100PBP, RAB11A, PEDS1, MESP2, MT-CO2, MAD2L2, DNAJB11, CXCL10, KCNN3, SUN2, HSPBP1, NFIX, GNPTG, MYPN, MEOX2, PARVA, TNFSF11, NAIP, ALPL, EHD1, OGDH, DBN1, CDK9, HM13, IL23A, ATP5PB, TSLP, IFT56, DPAGT1, KIF5B, KAT5, GABRA6, MRO, LAMP1, VPS26A, MCM8, RALGPS2, UCHL1, MORC2, MRPL36, QPCT, ADK, SOCS5, NEK8, METTL23, GEMIN2, GABRR2, NPY, TSHZ3, SMN2, GSAP, MAOA, NOS3, IL12B, MMP14, RORC, DGAT1, CLSTN1, VMA12, PRNP, TLR10, NDUFAF4, ITGB4, ALG2, PITX3, MSANTD4, HMOX2, P2RX7, MIDEAS, CDSN, RAB1B, PADI2, DRD3, SOCS3, RECQL, ATAD3C, SCYL1, ADH6, GANAB, CNTF, HRH4, COQ2, STH, RPS6KA1, KHDRBS1, UQCRC1, NDUFA1, FOSB, IL2RB, CDK4, CTLA4, RELB, WNT5B, SCD, MTMR11, MT-ND2, ING4, DPF1, MACROH2A1, ADAM17, TLR2, IL23R, SQSTM1, TRPV4, RIC3, ITGAE, CDK5RAP2, CHRNA6, MUC5AC, STAT3, PTPN1, SLC39A11, APOA1, FPGS, NAV1, GABRB2, SORCS1, MROH8, DDOST, TGIF1, TRAF3IP2, RTN4, EIF1AD, GPR3, IVL, KL, MPG, GPC1, VCAM1, CORO1C, CCL5, ZNF791, CCR7, APOB, APBB1, FOXO1, HACD1, ICOSLG, NR4A1, NDRG2, OR1E2, COL3A1, ADSS2, ZRSR2, GGT1, CD248, UGCG, AATF, AIMP2, ADH4, REG1A, HNRNPUL1, IGF2, BRCA2, CANX, FGF20, CA9, CACNA1C, ST13, GLP1R, REV3L, SLC22A12, DPH1, HPRT1, NR1I3, GRIK1, SH3TC2, CD69, EPHA3, BCOR, ERCC2, NRTN, CDC42, CD40, TXNRD2, TLR5, THBS4, SOX9, EGFR, ZFPL1, RAD51C, TOMM20, TOP2A, INVS, LEMD3, CHRNA5, BLOC1S3, ATG12, SOAT1, CHRNA3, SEC63, SIAH1, MYC, CYRIB, SSTR5, EIF2S1, RHOC, ALDH3B1, PPIF, THG1L, FRMD4A, SNAP91, UBA1, ATXN7, EIF4E, PAPSS2, CTSK, IL17RC, LITAF, PON1, ICAM1, HAVCR1, PREP, VPS35, RPS16, SYT1, MS4A2, ADNP, IL10, CHMP4B, IRS1, PIK3CG, TET3, DEFB4A, CCL20, EXT1, POSTN, TSR1, MMP1, GRIA4, GCM2, ZNF385C, SMN1, CACNA1A, TBP, TPPP, MAPK3, COL11A1, SRPK2, MFHAS1, CDKN1B, CCNA2, ADM, DOCK3, SLC2A4, AGER, MAP3K13, CCKAR, CD40LG, SELL, ENO2, OPRK1, FST, PIK3C3, GABRA4, BBC3, PLAT, CASP6, ZNF564, CTNNA3, SLC1A2, SOS1, DYNC1H1, SPN, HTR3B, GSN, ASPRV1, TAT, GRIN2A, ANO1, SLC35B2, APOC1, CD47, SNCG, SLC34A1, UGT1A1, VWF, MEF2C, ATP5PO, PDYN, TUBA4A, TMEM230, COL11A2, TRAP1, F9, TOR4A, PLS3, TPH2, VRK2, LGALS3, LTA4H, DPF2, APIP, HR, FBXO38, MELTF, TLR7, SLX1B, HLA-DQA1, ACP1, PSMD8, ANKRD11, PDE4A, LHFPL2, SNX3, ACE2, KCNJ11, F10, FYN, RNASE3, PTGES, CALM3, PCDH11X, STK11, TNFRSF11B, BCHE, LGALS7, SBF2, KDM4C, CUEDC1, IL10RA, XRCC4, ATG2A, COL4A1, SMARCAL1, RB1, IFNGR1, TBCE, F3, CACNA1B, DNM1, CD19, SRSF2, C1R, TRDMT1, WNT2, FAS, NT5C1A, ZNF442, SPEG, BANF1, ROS1, NEK9, RBP4, CYP2C19, BIRC5, GSTP1, CALML5, MCFD2, DCPS, PLAUR, PGS1, ANKRD50, MYOF, ZBTB32, ATXN10, ATP6V0A2, PDSS1, CHRM1, KMT2D, RNF146, RPL12, ITIH4, ARHGAP35, MICAL2, SYT11, GLUD2, SOX2, PRKDC, LOC124902694, MT-ND5, IL3, CYCS, PDC, TLR1, KDF1, HBA2, FAAP24, TKT, CCKBR, NOS2, RYR1, CNBP, DLST, EXOC3L2, PON2, VAMP1, COL5A2, APP, HNRNPA1, OTOG, BAX, MOBP, FKTN, CARD9, ALYREF, PALB2, ZNF573, CCL22, PF4, HMGCR, SMCO2, NTF4, STUB1, SCN1A, HTR2A, HBS1L, FAAH, TCIRG1, P2RY6, FCER2, UNC5C, SBF1, SMARCE1, THBS1, CRAT, SLX4, PIF1, FAF2, CH25H, CAPN12, WDR83OS, SLC2A1, LFNG, PCSK1N, OPTN, FGF23, DRD1, SNCA, HELLS, CALCA, MSN, ABRAXAS1, PTCH1, MATR3, GNGT2, CYP2E1, NKX2-1, F2, IL6, ZFX, DNM1L, SDHAF3, SREK1IP1, GRN, FGFR1, SAMD9, NPPB, PRPF31, SULT1E1, PLEKHB2, PTPRC, DYSF, MMP7, RILPL1, ERCC6, ZNF217, YIF1A, CYP20A1, PAK4, CYP3A4, SF3B2, TXN, PFN1, AXL, PIKFYVE, CASP9, CRLF2, SORCS2, GAR1, SPTLC2, SLC35A2, RASSF8, MYOD1, GABRA2, LTBP3, UBQLN2, CAMK2G, RAD17, TMPO, GFRA1, MBP, ADH1C, PSMA7, ADH7, DSPP, GHITM, MAPT, SH3PXD2A, NAALADL1, GREM1, NBN, COL17A1, RTN3, PKD2, TRIP13, GAPDH, TREM2, GNG10, HTR1A, GABRG2, TTC12, GEMIN5, PTHLH, IL12RB1, FAF1, TOMM40, SELENON, GEMIN4, CPA3, CR1, PRKCSH, KNG1, HSPA1A, MCCC1, IL22, H1-2, PPARGC1A, C3, SLC25A45, HMBS, TMEM79, DNA2, AK6, DIS3L, BDNF, REV1, DNM3, MYH9, SERF1B, MMP2, PPARG, FANCB, FEN1, NOD2, HS1BP3, MTMR4, FLOT1, ARTN, SYT12, NEFH, CHRNB2, EIF4EBP1, TFRC, MYD88, LALBA, KCNIP3, SRSF4, CSN2, SERPINE1, GFAP, KIF23, ELAVL4, EGF, CDK1, DMPK, CXCL1, LACTB, SART1, NCAM1, INA, IRF1, ITPR3, ACD, RAC2, HBB, HNF1A, MAPK14, PSENEN, SMNDC1, LRP8, IL4, BIN1, ADAMTSL1, FABP4, CST3, SETMAR, CCR6, XPA, PMP22, SPO11, B4GALT1, TMEM213, ITGB5, CUL4A, MET, MKS1, SOCS6, SAMD4A, ZNF276, DEFB103B, WASF1, LUC7L2, PPARA, OXT, MTNR1A, PHF11, LAMA4, DMP1, TLR8, IL1B, CSPG4, CLDN16, RAB7B, ATP7A, YARS1, HFE, TERF1, PMCH, SCO2, BSND, JUN, HSPA4, CLEC6A, LEP, CCDC62, IL17RE, TRPM6, PAF1, SNX1, CDK5RAP1, ICAM3, RECQL4, BMP2, CDK5, GPR37, NDUFS3, PITRM1, PLEC, TTN, BHLHE40, MAP2K3, FANCD2, COG4, CREBZF, WASHC3, BRAF, STMN2, FANCM, DNMT1, PRKCA, HTR3A, CRH, GARS1, SYK, HEPHL1, DCHS2, WEE1, GRM5, SYP, RAD9A, PRKAR1A, POTEF, HRH1, HLA-G, HLA-DPA1, ROR1, CMA1, ALDH2, APBA3, EME1, GRK2, DKC1, PRKN, XRCC6, MT-CO1, MT3, TYK2, CYP2C9, CNR2, LINGO1, FLNC, POLG, GRIN1, HNRNPM, SYDE1, MEN1, CRYAB, DNAJB6, RAPGEF4, RPUSD3, S100B, POP1, RBBP8, CTHRC1, RAB5A, HTRA2, CA12, BNC2, MUC4, CSF3, MSX1, SMAD3, NQO2, CD8A, SPP1, CASP7, ZNF410, GALK1, C1QBP, PRRX2, BAD, DPP4, NEDD8, FAH, CNOT1, SF1, SERF1A, TERF2, UBE3C, SLX1A, RAD51B, SUN1, CDKN2A, SH3BP2, CDC45, GGPS1, NOX4, ZMIZ1, NAMPT, ASAH2B, SMAD9, KCNRG, CASP2, GSTA1, ENPP2, ADAMTS2, TIMP2, MAPK15, FAN1, TAF9, PARL, COL6A3, DPM2, EIF3D, CCL4, CRPPA, MED29, CCL3, DHX36, CD14, DHCR24, B2M, SLC27A5, XRCC3, GSR, CCR3, PKNOX2, CHCHD10, CALB2, SUOX, EPHA2, SLPI, PTPA, RAP2B, ALB, REST, IL5RA, SELPLG, RPA2, FCGR3A, NPM1, CYP27A1, IFT74, IL1R2, NEB, DERL1, DRD2, GPT, CACNA1G, IL2, AP2S1, MTMR9, KLK6, PACSIN2, VAPB, MTMR14, DNASE1, SIGLEC5, GHR, ATP12A, GC, HTT, RGN, RPS6KB1, P4HA3, NPS, MALT1, BRCC3, ESR1, MAML2, ACP5, SST, APBA2, EDN1, CAMP, PACRG, EID2, BRIP1, ZNF780B, FIS1, GLI3, ACMSD, SLC41A1, ARID4B, CDCP2, VEGFA, PLA2G6, TNFSF10, PRG2, CLCN5, SPIRE2, GRM1, GLE1, DPM3, TLN2, DKK3, HIF1A, NTRK3, OGG1, TGM3, TOP1, UBC, PXN, LAMC2, SNRPB, TIMP3, EPO, PSAP, BSG, GRAP2, HNRNPR, TGM5, PSCA, VLDLR
Column: Data_Sheet_7.xlsx-AD-related_genes-Gene_Symbol
Caption: obtained from the KEGG database. The AD-related genes were obtained from the GeneCards database (**Supplementary Data Table 7**)  Click here for additional data file

Genes (33): S100B, TTBK1, IGF1R, AKT1, TRA2B, RRBP1, CLU, MTMR3, COX6C, PZP, ATP4A, AOC3, SIRT1, ERCC2, PTGIS, COMT, ENPP1, GNA11, BAX, VIP, ADCY5, DAPK1, VAMP2, CNR1, BCL2, NOS1, RYR3, LYRM7, KIT, TF, OXA1L, SNX3, BLVRB
Column: Data_Sheet_7.xlsx-Overlap-Genes
Caption: obtained from the KEGG database. The AD-related genes were obtained from the GeneCards database (**Supplementary Data Table 7**)  Click here for additional data file

Paper: PMC7758534
